Paper: PMC8375239
Source: Rummagene, which extracts columns of genes from supplementary tables. Genes are given as human symbols even where the study used another organism, and not in the table's order.

Column: ijbsv17p3188.nxml--Related_genes
Caption: Functional characterization of H19 in other system tumorsAKTBRD4MCL-1E2F3NF‑κBIGFID2Wnt/β-CateninZEB1/ZEB2
Genes (5): AKT1, E2F3, IGF1, ID2, BRD4
